Gene lists read by software from the paper's tables and supplementary files (Rummagene). Names were converted to human gene symbols, whatever the organism studied; row order is not kept.

Genes (19): ADCY1 AGT AKT1 ANXA1 EDN1 EGFR ESR1 HSP90AA1 IL6 MAPK1 MED1 NCOA1 NR3C1 PPARA RELA RXRA TNF TP53 VEGFA
Column: ECAM2021-8281506.nxml--Target
Caption: frequency of occurrence of the top 20 targets, as shown in Figure 3(b) and **Table 1**  Detailed data of the top 20 targetsMAPK1TP53AKT1JunAGTRXRARELAHSP90AA1NCOA1ANXA1EDN1EGFRTNFNR3C1MED1ADCY1ESR1IL6PPARAVEGFA

Paper: PMC8541871
